Paper: PMC7213039
Gene lists read by software from the paper's tables and supplementary files (Rummagene). Names were converted to human gene symbols, whatever the organism studied; row order is not kept.

Column: v1.xml-Table_1-Unnamed_1
Genes (12): ATG4B, CELF5, CTNNBIP1, FAHD2A, NCBP2, SMARCA2, SP140, TM4SF1, YME1L1, ZNF274, ZNF57, ZNF814
